Gene lists read by software from the paper's tables and supplementary files (Rummagene). Names were converted to human gene symbols, whatever the organism studied; row order is not kept.

Genes (148): SORT1, PWWP2B, PDLIM3, CYP4X1, AURKB, DMPK, C5AR1, ATP8B2, SKI, CCR1, GREM1, NAGPA, ANKRD6, EMC3, SCRG1, RCL1, FMOD, BAG3, ARHGEF25, HK3, CNN1, PDCD6IP, BUB1B, EXT1, MYLIP, MAPKAPK3, NCKAP1L, LMCD1, NRK, STARD3, ZNF532, TTYH3, CDH13, SLC7A8, C1QTNF7, PTPN3, TACC2, LIMS2, ILK, PAM, FYCO1, OCRL, PLS3, HIP1, SNAPC3, RASL12, NXPH3, KLHL42, NRROS, ZDHHC24, ANO6, DIXDC1, CACNA1C, NCAPG, CRIM1, CDC50B, PGM5, PRC1, SRF, LMOD1, CYB561D2, LARP6, AASS, GMIP, TCEAL4, FILIP1L, LAYN, KCNMB1, ZHX3, CREB3L2, BMPR1A, ZNF704, FSTL1, RERE, DESI2, GMFB, MSRB3, COL13A1, CAP2, PRKAB2, SLC3A2, ARRB1, HEATR3, NT5DC3, COL4A5, SLC25A4, RAC1, TRPC1, CCDC3, EML1, FERMT2, CEP55, CHSY3, DOCK1, KLF12, FAM180A, TJP1, GADD45A, ST3GAL5, IPO5, DAG1, MGAT1, PMEPA1, GEM, GRK5, CCSER2, IGFBP6, ZNF362, SORBS1, TACC3, DTL, CSRP1, ELN, PHF13, FBLN5, HPCAL1, WASL, TMEM43, RALA, KMT5A, TBC1D22A, NPNT, LIMCH1, LIMK1, NPR2, CDC20, RAB23, ANO1, THUMPD2, ADCY3, CCN3, C2CD2, NEO1, TPM1, COP1, TMEM8B, HSPA2, PGRMC2, TOP2A, BAZ1A, HNRNPA0, HABP4, MAGED2, ENAH, SCHIP1, TJP2, ELF2, RAI2
Column: CTM2-11-e458-s002.xlsx-Table_S4-Table_S4_Lists_of_the_selected_features
Caption: integrative sPLS‐DA, respectively. The full lists of the selected features are presented in Table **S4**  Supporting Information  Click here for additional data file

Genes (90): PARK7, RRAS, MYL9, FMOD, LTBP1, PGM5, CD9, HSPG2, PPP1R14A, PFN2, VCAN, ADIRF, VIM, HSPB1, ANXA5, VCL, PLP2, ABI3BP, DPYSL3, MFGE8, DYNLL1, FBLN5, PDLIM7, FKBP1A, TAGLN, LMCD1, CRYAB, EHD2, TLN1, IGFBP7, SYNPO, DSTN, OGN, FLNA, FTL, PRG4, PDLIM1, ALDH1B1, CALM2, CD81, SYNM, YWHAG, SOD1, PDLIM3, LPP, MFAP4, CAP2, MYL6, UBE2V1, PHGDH, EFEMP2, S100A6, HAPLN3, FBP1, FBLIM1, SH3BGRL, TINAGL1, COL4A1, CAVIN1, LAMA5, AOC3, TNS1, LAMB2, GDI1, CRIP2, S100A4, NIBAN1, ABHD14B, COL14A1, NDUFA5, LAMC1, PLS3, EFEMP1, LOXL1, CNN1, KANK2, PARVA, ILK, LCP1, SNTB2, DDAH2, ARL6IP5, VASP, PDLIM4, LDHA, LTBP2, EMILIN1, CYB5R3, SOD3, TGFB1I1
Column: CTM2-11-e458-s002.xlsx-Table_S4-Unnamed_1
Caption: integrative sPLS‐DA, respectively. The full lists of the selected features are presented in Table **S4**  Supporting Information  Click here for additional data file

Genes (53): CCT5, SRPK1, TRAPPC9, RPL28, ZNF234, TRPC6, WDR70, CNRIP1, EIF5, EXD2, ZNF558, FN1, ZNF655, MACIR, CLYBL, ZSCAN16, TDRD7, COPS7A, TAF13, CSTF2, CHI3L2, RPRM, RPL5, UBTD2, CBLN2, RPUSD4, DOHH, NOP58, DCUN1D1, BLOC1S4, PDCL, SLC35E1, POLR3B, RMND1, GTF3C2, XAB2, PRKDC, DIS3L, ZNF227, LPGAT1, FAM178B, ANXA5, ABCB7, POLR3E, CNNM3, PIP5K1B, TYW2, ZNF212, INTS15, EEF1AKMT1, RERGL, LASP1, PIGV
Column: CTM2-11-e458-s002.xlsx-Table_S4-Unnamed_3
Caption: integrative sPLS‐DA, respectively. The full lists of the selected features are presented in Table **S4**  Supporting Information  Click here for additional data file

Genes (5): PRG4, PKM, APOF, LRG1, HNRNPA2B1
Column: CTM2-11-e458-s002.xlsx-Table_S4-Unnamed_4
Caption: integrative sPLS‐DA, respectively. The full lists of the selected features are presented in Table **S4**  Supporting Information  Click here for additional data file

Genes (10): FBLN5, ANKRD6, PAM, FILIP1L, SLC25A4, MAPKAPK3, ANO1, NT5DC3, CCR1, NRK
Column: CTM2-11-e458-s002.xlsx-Table_S4-Unnamed_5
Caption: integrative sPLS‐DA, respectively. The full lists of the selected features are presented in Table **S4**  Supporting Information  Click here for additional data file

Genes (9): LPP, TINAGL1, RRAS, EMILIN1, VIM, PGM5, MFAP4, HSPG2, VCL
Column: CTM2-11-e458-s002.xlsx-Table_S4-Unnamed_6
Caption: integrative sPLS‐DA, respectively. The full lists of the selected features are presented in Table **S4**  Supporting Information  Click here for additional data file

Genes (8): TINAGL1, LTBP1, PGM5, LPP, RRAS, VCL, TLN1, MYL9
Column: CTM2-11-e458-s002.xlsx-Table_S4-Unnamed_7
Caption: integrative sPLS‐DA, respectively. The full lists of the selected features are presented in Table **S4**  Supporting Information  Click here for additional data file

Genes (20): SLC41A2, MMP10, TRNT1, HHIP, TMEM59L, BNC2, PGF, POPDC2, ESM1, POLR3E, APLN, PRNP, PSAT1, TPPP3, SARAF, CHST1, ISLR2, SBSN, COXFA4L2, FBXL5
Column: CTM2-11-e458-s002.xlsx-Table_S4-Unnamed_8
Caption: integrative sPLS‐DA, respectively. The full lists of the selected features are presented in Table **S4**  Supporting Information  Click here for additional data file

Genes (36): RPLP0, BGN, SAA1, CFB, INHBE, P4HB, HP, SERPINA1, ITIH4, AHSG, ARCN1, APOF, ALDH16A1, APOA2, CLIC1, APOC1, APOC2, A1BG, PRG4, COL6A3, AZGP1, LRG1, HNRNPA2B1, TF, NAGK, ORM2, PKM, C4A, HPX, DPT, C3, TOLLIP, APOC3, PDXK, EEF2, VAT1
Column: CTM2-11-e458-s002.xlsx-Table_S4-Unnamed_9
Caption: integrative sPLS‐DA, respectively. The full lists of the selected features are presented in Table **S4**  Supporting Information  Click here for additional data file

Genes (41): PKM, ALDH16A1, APOC3, C3, KRT10, TTR, CLTC, SAA1, ITIH1, NAGK, KRT9, CLIC1, A1BG, COL6A1, COL15A1, HPX, APOF, TF, ITIH4, CFB, ALB, EEF2, APOC2, VAT1, CLU, AMBP, APOC1, ORM2, COL6A3, PRG4, PDIA3, KRT1, SERPINA1, C4A, LUM, AZGP1, APOA2, HP, DPT, LRG1, BGN
Column: CTM2-11-e458-s002.xlsx-Table_S4-Unnamed_10
Caption: integrative sPLS‐DA, respectively. The full lists of the selected features are presented in Table **S4**  Supporting Information  Click here for additional data file

Genes (25): HBD, MRPL27, PSD3, NFE2, PADI4, SFRP2, CA1, BABAM1, RPL34, UBE3A, LUM, FCGR3B, CDKN2B, CYP4F3, EPB42, MMP25, OSMR, PIR, LGALS1, AHSP, TSEN34, C1R, FAP, THBS1, PSMB6
Column: CTM2-11-e458-s002.xlsx-Table_S4-Unnamed_11
Caption: integrative sPLS‐DA, respectively. The full lists of the selected features are presented in Table **S4**  Supporting Information  Click here for additional data file

Genes (9): FBN1, AEBP1, LUM, CXCL12, KRT10, CPXM2, MFAP5, COL6A1, COL6A3
Column: CTM2-11-e458-s002.xlsx-Table_S4-Unnamed_12
Caption: integrative sPLS‐DA, respectively. The full lists of the selected features are presented in Table **S4**  Supporting Information  Click here for additional data file

Genes (43): PCOLCE2, SPTA1, FBN1, C3, CAT, BPGM, HBD, TNC, PRELP, TGFBI, ASPN, CPXM2, CA2, DCUN1D1, LUM, PRDX1, RPIA, SELENBP1, RAN, MFAP5, CA1, EPB42, AEBP1, COL6A1, PLEKHO2, THBS2, PRSS23, FLOT1, COL15A1, ALAD, FBXO7, KRT10, COL6A3, HBA2, BGN, COL12A1, EEF2, KRT1, HMGB1, ACTR3, USP14, HBB, POSTN
Column: CTM2-11-e458-s002.xlsx-Table_S4-Unnamed_13
Caption: integrative sPLS‐DA, respectively. The full lists of the selected features are presented in Table **S4**  Supporting Information  Click here for additional data file

Genes (100): SRSF7, F5, PROK2, HBB, SMIM14, DBP, OSMR, HBG1, STRADB, CHCHD5, NMRAL1, LUM, PSMB7, MYOM2, FPR2, FLNB, CA9, PSAT1, CDKN2B, CXCR2, FCGR3B, ESM1, USPL1, IL13RA1, MMRN2, RIPOR2, MKRN1, ORM1, FAP, OTC, FOXF2, HEXD, EDF1, IKZF4, BPHL, ANKRD54, IRX2, ST6GALNAC1, SYNGR1, FIP1L1, SNF8, MMP25, LRG1, CXCR1, COPS2, CRMP1, NAA16, STOML2, FGFR1OP2, TIMMDC1, DKK2, C12orf43, AHSP, AMD1, SOS1, HSPA1A, MRPL40, CMTM2, HSD17B8, CA1, IFT27, PSD3, TSEN34, PIR, EPB42, ANKRD22, NFIL3, HBG2, THBS1, NFE2, DCUN1D1, CYP4F3, CLC, METRN, BABAM1, BMX, IL18RAP, PPBP, PTGR3, PADI4, HBD, BHLHE41, TMEM101, SACK1D, DYNLT2B, NMRK2, SBSN, ARRDC3, PDCL, FOXD1, SIAE, SLC25A37, SELP, H2AJ, TAGLN, CBLN2, LGALS1, NCOA5, JPT2, MMP10
Column: CTM2-11-e458-s002.xlsx-Table_S4-Unnamed_14
Caption: integrative sPLS‐DA, respectively. The full lists of the selected features are presented in Table **S4**  Supporting Information  Click here for additional data file

Genes (85): ALAD, HMGB1, ACLY, CCT2, DCUN1D1, RPL14, ESYT1, ACP1, H2BC5, LIMS1, EIF4A1, C3, SLC4A1, TKFC, RAD23B, FLOT1, SELENBP1, YWHAE, SEPTIN9, RPL4, PAFAH1B1, TNC, PRPS1, AKR1C4, CCT5, TGFBI, ACOT9, HNRNPA2B1, EEF2, PSMC2, SUPT6H, USP14, KRT10, MPST, FBXO7, TWF2, SPTA1, BPGM, RPS10, HK1, RAD23A, UGDH, PSMA2, GFUS, TMED9, XPO1, CA1, PSMD9, EPB42, HSP90AB1, PRDX6, H4C14, NUTF2, PSMC3, PPP2CA, CDC42, ATG3, SERPINB1, POR, RAN, CPXM2, APEH, CSE1L, MPP1, HBD, PRSS23, MFAP5, GATM, NUCB1, PLAA, RPIA, CAT, DDT, NAPRT, HP, CA2, ERP44, ANXA3, HBA2, AK1, BLVRB, AEBP1, PRDX1, ETHE1, HBB
Column: CTM2-11-e458-s002.xlsx-Table_S4-Unnamed_15
Caption: integrative sPLS‐DA, respectively. The full lists of the selected features are presented in Table **S4**  Supporting Information  Click here for additional data file

Genes (36): CAT, BLVRB, ANXA3, UBA1, HBA2, MYH11, AMBP, HMGB1, H2BC5, SLC4A1, APEH, HBB, PRDX6, KRT10, SEPTIN9, NUTF2, PRDX1, ALAD, HBD, FBXO7, ATG3, RPIA, RAN, CA1, BPGM, CA2, USP14, SUPT6H, SPTA1, SELENBP1, FLOT1, CLEC3B, DCUN1D1, EPB42, EEF2, FBN1
Column: CTM2-11-e458-s002.xlsx-Table_S4-Unnamed_16
Caption: integrative sPLS‐DA, respectively. The full lists of the selected features are presented in Table **S4**  Supporting Information  Click here for additional data file

Genes (285): APOF, HAPLN3, HNRNPA0, MYL9, CHI3L2, ZNF655, RMND1, FMOD, MYLIP, TGFB1I1, DYNLL1, IPO5, ST3GAL5, CCDC3, COL14A1, COL4A1, CALM2, HPCAL1, RASL12, FBP1, CBLN2, ALDH1B1, CCR1, SKI, OCRL, KCNMB1, TBC1D22A, ABHD14B, DDAH2, COL4A5, CCT5, ENAH, DIXDC1, FN1, TJP1, TACC2, PHGDH, ADCY3, HSPB1, GRK5, PHF13, SOD1, CAVIN1, FSTL1, MAPKAPK3, ZNF704, SOD3, RERE, ZDHHC24, EFEMP1, DMPK, PPP1R14A, OGN, ZNF558, LIMK1, BMPR1A, EIF5, PLP2, MSRB3, CDC50B, ARL6IP5, TJP2, PLS3, PRKAB2, POLR3E, HSPA2, ARHGEF25, TAGLN, HNRNPA2B1, PAM, CRIM1, TTYH3, CREB3L2, SNTB2, GREM1, TINAGL1, HIP1, NRK, CHSY3, SH3BGRL, GADD45A, SRPK1, LPGAT1, TPM1, CCN3, SLC3A2, HK3, PFN2, ADIRF, ZNF227, NCKAP1L, UBE2V1, AOC3, DPYSL3, MFGE8, RAB23, CCSER2, PTPN3, RRAS, PIGV, LMCD1, GDI1, LOXL1, SLC25A4, HABP4, ANKRD6, NEO1, PRC1, POLR3B, ZNF532, FBLIM1, GTF3C2, GMIP, FKBP1A, DCUN1D1, SRF, KANK2, ZNF362, DAG1, LTBP2, CSTF2, LIMCH1, PRG4, MGAT1, PDLIM4, FAM178B, RERGL, ABCB7, PIP5K1B, NT5DC3, FBLN5, SYNPO, ANO1, LAMB2, KLF12, LRG1, LMOD1, SLC35E1, C2CD2, THUMPD2, HEATR3, PMEPA1, LCP1, AURKB, CD9, TAF13, VCL, ZHX3, TMEM8B, FTL, C1QTNF7, ATP8B2, EXD2, TNS1, BAZ1A, INTS15, PARVA, CDC20, DIS3L, ILK, ANO6, UBTD2, WDR70, LTBP1, TCEAL4, RPUSD4, KLHL42, SCRG1, YWHAG, SNAPC3, PDCD6IP, CYB5R3, SORT1, NPR2, COP1, PDLIM1, MAGED2, PGRMC2, MYL6, IGFBP6, KMT5A, HSPG2, FLNA, LIMS2, DESI2, CSRP1, XAB2, CYP4X1, RCL1, NRROS, DSTN, SLC7A8, CRIP2, COPS7A, GMFB, CDH13, PKM, NOP58, MACIR, CRYAB, CYB561D2, CEP55, MFAP4, TDRD7, CNNM3, LAMC1, TYW2, C5AR1, NDUFA5, SYNM, PDLIM3, ARRB1, CLYBL, TOP2A, ELF2, CACNA1C, ANXA5, EHD2, S100A6, ELN, EEF1AKMT1, SCHIP1, RPL28, EXT1, ABI3BP, PDLIM7, FERMT2, TRAPPC9, PDCL, PRKDC, TLN1, LAYN, EMILIN1, TRPC6, NPNT, NXPH3, EFEMP2, STARD3, CAP2, DOCK1, PGM5, LASP1, CNN1, FAM180A, SORBS1, IGFBP7, VCAN, LAMA5, RAC1, GEM, S100A4, WASL, BAG3, CD81, LDHA, DTL, CNRIP1, TMEM43, BLOC1S4, EMC3, FILIP1L, PWWP2B, AASS, VIM, FYCO1, EML1, TRPC1, RPRM, BUB1B, NAGPA, LPP, LARP6, RALA, RAI2, PARK7, ZSCAN16, NIBAN1, RPL5, ZNF234, DOHH, ZNF212, TACC3, COL13A1, NCAPG, VASP
Column: CTM2-11-e458-s002.xlsx-Table_S4-Unnamed_17
Caption: integrative sPLS‐DA, respectively. The full lists of the selected features are presented in Table **S4**  Supporting Information  Click here for additional data file

Genes (279): RRAS, NAPRT, C3, AMBP, VAT1, SERPINB1, ORM1, ANXA3, NAGK, HSD17B8, FILIP1L, IRX2, PIR, MKRN1, LPP, OSMR, MPP1, FBXO7, C1R, POLR3E, HBA2, ACOT9, CPXM2, MYOM2, PSD3, SLC4A1, EEF2, LGALS1, CHCHD5, PSMD9, FBLN5, PRNP, FPR2, PRDX1, NFIL3, IL18RAP, HK1, ASPN, PAM, SPTA1, TMEM59L, C4A, ITIH1, MRPL40, USP14, ANO1, GFUS, H4C14, UBE3A, COL12A1, SACK1D, CCR1, FIP1L1, TINAGL1, HBD, BLVRB, SERPINA1, SUPT6H, LRG1, AK1, CCT2, ANKRD6, PTGR3, MMP25, SYNGR1, NUTF2, COXFA4L2, CLC, SRSF7, COL6A1, H2AJ, SEPTIN9, NCOA5, CXCL12, CXCR2, KRT9, EIF4A1, TPPP3, HBG1, ALAD, NUCB1, CA1, MFAP4, SAA1, PGM5, PRSS23, ATG3, CYP4F3, PRPS1, PLEKHO2, MAPKAPK3, CHST1, NFE2, TMED9, MYH11, CLTC, CA9, DPT, POSTN, ITIH4, EPB42, BGN, PAFAH1B1, AKR1C4, INHBE, YWHAE, MPST, APOC1, APOC3, CAT, HNRNPA2B1, MMRN2, EMILIN1, CFB, DDT, SLC25A37, HP, PDCL, ACTR3, RAD23A, TF, NMRAL1, GATM, DCUN1D1, ESM1, PSMB6, RPLP0, KRT10, SIAE, ISLR2, RPL34, APOF, SARAF, SBSN, COL15A1, LIMS1, ACLY, ESYT1, METRN, PGF, PRG4, MYL9, THBS1, HSPG2, IFT27, ARCN1, IKZF4, HPX, BNC2, APOC2, POR, HEXD, BABAM1, AHSG, ETHE1, JPT2, ALB, BHLHE41, P4HB, PCOLCE2, ERP44, FLNB, FOXD1, CXCR1, CA2, MFAP5, ALDH16A1, PLAA, THBS2, PSAT1, BMX, CLEC3B, LTBP1, BPGM, FOXF2, ARRDC3, ORM2, FGFR1OP2, NMRK2, DBP, RAN, DKK2, TOLLIP, HBG2, F5, HHIP, VCL, CSE1L, ANKRD54, TWF2, TSEN34, SLC41A2, APEH, XPO1, SMIM14, OTC, AZGP1, A1BG, ST6GALNAC1, PDIA3, BPHL, ACP1, COPS2, C12orf43, NAA16, RAD23B, CBLN2, TAGLN, RPIA, RPS10, MMP10, APLN, STRADB, SELP, PSMA2, AHSP, NRK, HBB, TRNT1, RPL14, IL13RA1, CCT5, CDC42, PSMC2, FLOT1, CRMP1, FAP, TGFBI, TNC, CLIC1, PSMB7, SOS1, LUM, PSMC3, TLN1, PDXK, UGDH, PRDX6, KRT1, CDKN2B, CLU, EDF1, ANKRD22, AEBP1, TIMMDC1, TKFC, SELENBP1, USPL1, CMTM2, FCGR3B, APOA2, PADI4, HMGB1, PROK2, PPP2CA, DYNLT2B, PKM, STOML2, HSPA1A, FBN1, H2BC5, TTR, UBA1, SLC25A4, PRELP, AMD1, COL6A3, SNF8, SFRP2, FBXL5, TMEM101, NT5DC3, PPBP, MRPL27, HSP90AB1, RIPOR2, RPL4, VIM, POPDC2
Column: CTM2-11-e458-s002.xlsx-Table_S4-Unnamed_18
Caption: integrative sPLS‐DA, respectively. The full lists of the selected features are presented in Table **S4**  Supporting Information  Click here for additional data file

Genes (33): HNRNPA2B1, PDCL, VIM, TLN1, MAPKAPK3, NRK, ANO1, MYL9, PRG4, EMILIN1, LRG1, VCL, DCUN1D1, CCT5, FBLN5, NT5DC3, LTBP1, CBLN2, FILIP1L, SLC25A4, TAGLN, APOF, TINAGL1, PGM5, POLR3E, MFAP4, PKM, ANKRD6, LPP, HSPG2, RRAS, PAM, CCR1
Column: CTM2-11-e458-s002.xlsx-Table_S4-Unnamed_19
Caption: integrative sPLS‐DA, respectively. The full lists of the selected features are presented in Table **S4**  Supporting Information  Click here for additional data file

Genes (22): PGM5, ANO1, EMILIN1, FBLN5, NRK, CCR1, ANKRD6, LTBP1, PAM, LPP, FILIP1L, MFAP4, VCL, TLN1, HSPG2, TINAGL1, MYL9, RRAS, VIM, SLC25A4, MAPKAPK3, NT5DC3
Column: CTM2-11-e458-s012.xlsx-Table_S8-Table_S8_Literature_search_for_the_MULTI_1_selected_genes
Caption: the total 22 to vascular smooth muscle function and inflammation in cardiovascular diseases (Table **S8**)  Supporting Information  Click here for additional data file

Paper: PMC8236116 (part 2 of 2)
